Gene lists read by software from the paper's tables and supplementary files (Rummagene). Names were converted to human gene symbols, whatever the organism studied; row order is not kept.

Genes (18): FGF23 FGF19 FGF9 FGF21 FGF17 FGF1 FGF20 FGF10 FGF22 FGF18 FGF8 FGF5 FGF16 FGF6 FGF3 FGF7 FGF2 FGF4
Column: 13048_2024_Article_1496.nxml-Table_2-Unnamed_0

Paper: PMC11465590
